Paper: PMC11339598
Gene lists read by software from the paper's tables and supplementary files (Rummagene). Names were converted to human gene symbols, whatever the organism studied; row order is not kept.

Column: CAM4-13-e70104-s001.docx-0-Gene
Genes (26): AKT2 ARIH2 AZU1 CCDC116 CDK1 COL3A1 CPAP CREB5 DHTKD1 DRD4 E2F3 EGR4 EMX2 EPPK1 KDF1 MAP1B PCDHB15 QSOX2 RFPL3 SCUBE2 TAL1 TM9SF4 TMED2 VPS13B ZNF488 ZNF662

Column: CAM4-13-e70104-s001.docx-2-GENE
Genes (26): ANKRD36 ANKS1B CDAN1 CDC42BPA CYP4A22 DUOXA1 ILF3 ITGA3 KAT6B KCNA3 KCNG4 KHDC4 KIDINS220 MUC16 NRXN3 NTRK3 OR4C15 PCF11 PDSS2 SATB2 STIM1 VEZF1 WNK3 YLPM1 YME1L1 ZFHX4

Column: CAM4-13-e70104-s001.docx-3-Gene
Genes (54): ANO10 ATP5F1A ATP5MF ATP5MG BST1 C12orf42 C7 CD302 CEMIP CENPF CREB5 DECR1 DERL1 DSCAML1 DYNC2LI1 EEF1B2 EFNA4 EPSTI1 EREG EXT2 G6PC1 GGT1 H2BC5 H2BC7 HNRNPC HOXA13 HOXA7 HSFX1 HSPE1 HUS1 IMMT KDM1A KLHL8 LRRC8D MAN2A1 MIB1 MRPL34 NDUFA9 NPM1 NUDT1 PAPSS2 PCK2 PSMA2 PTCHD1 RPL17 RPL27A RPL37A SERPINB2 SH3GLB1 SLC30A9 SRD5A1 TC2N VCF2 ZFP36
